Paper: PMC4063982
Source: Rummagene, which extracts columns of genes from supplementary tables. Genes are given as human symbols even where the study used another organism, and not in the table's order.

Column: thnov04p0845.nxml--Primer
Caption: random primers. The EDB-FN mRNA levels in breast cancer cell lines (SUM-225, MCF-7, BT-474, MDA-MB-23**1**)  Specific primer sequences used in RT-PCR experiments to detect the self-renewal genes and marker gene expression in breast tumor initiating cellsCD44CD24ALDH1A1ALDH1A2ALDH1A3NanogOct4KLF4EDB-FNβ-actin
Genes (6): CD24, KLF4, ALDH1A2, CD44, ALDH1A3, ALDH1A1
